Gene lists read by software from the paper's tables and supplementary files (Rummagene). Names were converted to human gene symbols, whatever the organism studied; row order is not kept.

Genes (9): BFSP2 CRYAA CRYGD GJA3 CRYGC GJA8 CRYAB MIP CRYBB2
Column: mv-v15-1359.nxml--Gene_symbol_and_amplified_fragments
Caption: followed by direct DNA sequencing. The sets of primer pairs used are listed in **Table 1**  Primers used for mutation screeningCRYAAExon 1Exon 2Exon 3CRYABCRYBA1/A3CRYBB2Exon 6CRYGCExons 1,2CRYGDGJA8MIPBFSP2GJA3

Paper: PMC2709425
